Gene lists read by software from the paper's tables and supplementary files (Rummagene). Names were converted to human gene symbols, whatever the organism studied; row order is not kept.

Genes (19): COL11A1 COL12A1 COL13A1 COL14A1 COL16A1 COL17A1 COL18A1 COL1A1 COL27A1 COL3A1 COL4A1 COL4A2 COL5A1 COL6A1 COL6A2 COL7A1 COL8A1 COL9A2 COL9A3
Column: NIHMS1750430-supplement-1750430_SD_Fig_4.xlsx-Fig_4B-GeneName; NIHMS1750430-supplement-1750430_Sup_tab.xlsx-TableS2_Collagens_analysis-Gene_ID; NIHMS1750430-supplement-1750430_Sup_tab.xlsx-TableS2_Collagens_analysis-GeneName
Caption: using decellularized T-HEp3 tumors and D-HEp3 dormant nodules grown in mice (Extended Data Fig.2A–C, **Supplementary Table 1**)

Genes (445): AARS1 ABCE1 ACADVL ACOT7 ACOT9 ACSL4 ACTB ACTC1 ACTG1 ACTN1 ACTN4 ACTR1A ACTR2 ADH5 AHNAK AIMP2 ALB ALDH18A1 ALDH7A1 ANP32E ANXA1 ANXA2 APRT ARCN1 ARF1 ARF4 ARHGDIA ATIC ATP2A2 ATP5F1A ATP5F1B BGN BZW1 C3 CAD CAMK2B CANX CAP1 CAPZB CBX3 CCT2 CCT3 CCT4 CCT5 CCT6A CCT7 CCT8 CDC42 CFL1 CLIC1 CLIC4 CLNS1A CLTC COL11A1 COL11A2 COL12A1 COL16A1 COL19A1 COL1A1 COL1A2 COL22A1 COL2A1 COL3A1 COL4A1 COL4A2 COL4A3 COL5A2 COL5A3 COL6A1 COL6A2 COL6A3 COPA COPB1 COPB2 COPG1 CS CSDE1 CSE1L CTPS1 CYB5R3 DDX17 DDX21 DDX39A DDX39B DDX3X DDX5 DHX15 DHX9 DNAAF5 DNM2 DPYSL2 DPYSL3 DYNC1H1 ECHS1 EDC4 EEF1D EEF1G EEF2 EFTUD2 EHD4 EIF2S1 EIF2S2 EIF2S3 EIF3A EIF3CL EIF3F EIF3M EIF4A1 EIF4A3 EIF4G2 EIF4H EIF5A EIF6 ELAVL1 ENO1 EPRS1 ERCC2 ETFA EZR F2 FASN FBF1 FEN1 FERMT3 FGB FLNA FLNB FLNC FN1 FSCN1 FTSJ3 FUBP3 G3BP1 GAPDH GART GCN1 GFPT1 GFPT2 GLRX3 GNAI2 GNAI3 GNB1 GNB2 GOLPH3 GRHPR GSDMD GSTP1 H1-4 H1-5 H2AC4 H2AZ1 H2BC15 H3-7 H4C1 HADHA HDLBP HLA-A HNRNPA1 HNRNPA2B1 HNRNPA3 HNRNPAB HNRNPC HNRNPD HNRNPDL HNRNPF HNRNPH1 HNRNPH3 HNRNPK HNRNPL HNRNPM HNRNPR HNRNPU HNRNPUL1 HNRNPUL2 HSD17B10 HSP90AA1 HSP90AB1 HSP90B1 HSPA1A HSPA5 HSPA6 HSPA8 HSPA9 HSPB1 HSPD1 IDH3G IFI16 IFIT1 IFIT3 IGF2BP3 ILK IMMT IMPDH2 IPO7 IQGAP1 ISG15 KHDRBS1 KHSRP KIF5B KPNA2 KPNB1 KRT1 KRT10 KRT14 KRT2 KRT9 LAP3 LARS1 LASP1 LDHA LDHB LGALS1 LMNA LMNB1 LRPPRC LRRC59 LSM5 LTBP1 MAT2A MATR3 MCM2 MCM3 MCM4 MCM5 MCM6 MCM7 MDH2 MRPS17 MSN MTHFD1 MX2 MYH9 MYO1C NAP1L1 NIBAN2 NME1 NOLC1 NONO NOP56 NOP58 NPM1 NPM3 NSUN2 NUCLEOLIN NUDC NUP62 NUP93 OSTF1 P4HB PA2G4 PABPC1 PABPC4 PARP1 PCBP1 PCBP2 PCNA PDCD11 PDCD6IP PDE6H PDIA3 PDIA4 PFKP PFN1 PGK1 PKM PLEC PLIN3 POLR2B PPIA PPIB PPID PPIF PPP1CB PPP2R1A PRDX1 PRDX5 PRKDC PRPF19 PRPF8 PSMA5 PSMA7 PSMC1 PSMC2 PSMC3 PSMC5 PSMD11 PSMD12 PSME1 PTBP1 PYGB RAB11B RAB14 RAB1A RAB2A RAB7A RAC2 RACK1 RAN RANBP1 RANGAP1 RAP1A RARS1 RBM39 RCC1 RECQL RHOA RHOG RNH1 RPL10 RPL10A RPL11 RPL12 RPL13 RPL13A RPL14 RPL15 RPL17 RPL18 RPL18A RPL19 RPL22 RPL23 RPL23A RPL24 RPL27A RPL28 RPL3 RPL30 RPL32 RPL34 RPL4 RPL5 RPL6 RPL7 RPL7A RPL8 RPL9 RPLP0 RPS11 RPS12 RPS14 RPS15A RPS16 RPS17 RPS2 RPS20 RPS25 RPS26 RPS27L RPS3 RPS3A RPS4X RPS5 RPS6 RPS7 RPS8 RPS9 RPSA RRP12 RTCB RTN4 RUVBL1 RUVBL2 S100A11 SAMHD1 SEC13 SEC22B SERPINH1 SF3B3 SHMT2 SLC25A22 SLC25A5 SLC25A6 SMC2 SND1 SNRNP70 SNU13 SNX3 SQSTM1 SRI SRM SRRT SRSF2 SRSF3 SRSF4 SRSF5 SSR3 SSRP1 STAT1 STIP1 STRAP SUCLG2 SYNCRIP TAF15 TARS1 TCP1 THBS1 TIMP1 TMEM43 TMPO TNC TNPO1 TOMM70 TPI1 TPM3 TPM4 TRAP1 TRIM28 TUBA1B TUBA1C TUBA4A TUBB TUBB3 TUBB4B TUBB6 TUFM TXNL1 U2AF1 U2AF2 UBA1 UBA2 UBAP2L UBC UBE2NL UGDH USO1 USP14 USP5 VARS1 VAT1 VCL VDAC2 VIM VKORC1 VPS35 WDR1 XPO5 XRCC5 XRCC6 YARS1 YWHAB YWHAG YWHAQ YWHAZ ZC3HAV1
Column: NIHMS1750430-supplement-1750430_Sup_tab.xlsx-TableS3_B_Complete_MS_output-Gene_Symbol
Caption: using decellularized T-HEp3 tumors and D-HEp3 dormant nodules grown in mice (Extended Data Fig.2A–C, **Supplementary Table 1**)

Genes (190): ABL1 AFF3 APEX1 ARID5B ASCC1 ATF3 ATF7IP ATM ATR BIN1 BLZF1 BMAL1 BMP4 BTAF1 CCNT1 CCNT2 CDC5L CDK8 CDK9 CEBPG CEBPZ CITED2 CREB3 CREB3L1 CREB3L3 DBP DDB1 DDB2 DLX4 E2F7 E4F1 EGR1 ELF4 ELK4 EP300 ETS2 ETV5 FOSB FOSL1 FOXC1 FOXF1 FOXJ2 FOXM1 FOXO4 GADD45A GATA2 GATA3 GATA6 GBX2 GLI1 GTF2H1 HDAC9 HIC1 HMGA1 HMGB1 HNRNPDL HNRNPL HNRNPU HOXA10 HOXA3 HOXB9 HOXC4 ID1 IRF7 IRF9 KAT6A KDM5A KLF16 KLF4 KLF5 KLF7 LPP MAFB MAFK MAML3 MED17 MED21 MED23 MITF MLX MXI1 MYBL1 NAB2 NCOA7 NCOR2 NFIA NFIL3 NFIX NFKB2 NFKBIA NFKBIE NFYA NOTCH3 NPAS2 NR1H3 NR2C2 NR2F2 NR3C1 NR3C2 NUFIP1 ONECUT2 PARP1 PARP12 PAX8 PBRM1 PBX3 PCBP1 PCBP4 PER1 PHB2 PLAG1 PML POLR2K POU2F2 PPARA PPARGC1B PRRX1 PTCH1 RAB11FIP3 RARB RBL1 RCOR2 RELA RELB REST RING1 RPL7 RPL7A RREB1 RRN3 RUNX3 RYBP SAFB SERTAD1 SIRT3 SKIL SMAD3 SMARCA1 SMARCA2 SMARCA4 SMARCD1 SMARCD2 SNAI2 SNAPC4 SNW1 SOX4 SREBF2 SRF STAT1 STAT6 STRN SUB1 SUPT16H SUPT5H SUZ12 SYNE1 TAF12 TAF1A TAF1C TAF2 TAF3 TAF7 TAF8 TCEA2 TCF12 TCF20 TCF3 TCF4 TCF7 TEAD3 TEF TFAP4 TFDP1 TGFB1I1 TGIF1 TGS1 THRA TLE4 TMF1 TP63 TRAF4 TRIM25 TRIM33 TRPS1 UBP1 VDR VHL XBP1 YY1 ZNF148
Column: NIHMS1750430-supplement-1750430_Sup_tab.xlsx-TableS5_THEP_vs_DHEP_diffTF-Gene_ID; NIHMS1750430-supplement-1750430_Sup_tab.xlsx-TableS5_THEP_vs_DHEP_diffTF-Gene_Symbol
Caption: using decellularized T-HEp3 tumors and D-HEp3 dormant nodules grown in mice (Extended Data Fig.2A–C, **Supplementary Table 1**)

Genes (12): E2F1 FOSB HIC1 IRF7 KLF5 PIAS4 PRRX1 RXRA SREBF2 STAT1 TLE4 TRIM25
Column: NIHMS1750430-supplement-1750430_Sup_tab.xlsx-TableS6_D_SHCTRLvs_SHDDR1diffTF-Gene_ID; NIHMS1750430-supplement-1750430_Sup_tab.xlsx-TableS6_D_SHCTRLvs_SHDDR1diffTF-Gene_Symbol
Caption: using decellularized T-HEp3 tumors and D-HEp3 dormant nodules grown in mice (Extended Data Fig.2A–C, **Supplementary Table 1**)

Genes (5): COL3A1 DDR1 FOSB IRF7 STAT1
Column: NIHMS1750430-supplement-1750430_Sup_tab.xlsx-TableS7_RT-qPCR_primers-GENE
Caption: using decellularized T-HEp3 tumors and D-HEp3 dormant nodules grown in mice (Extended Data Fig.2A–C, **Supplementary Table 1**)

Paper: PMC8818089
